Paper: PMC5294420
Gene lists read by software from the paper's tables and supplementary files (Rummagene). Names were converted to human gene symbols, whatever the organism studied; row order is not kept.

Column: srep42060.nxml--Gene
Caption: which were deleted. The top five amplifications or deletions of genes are listed in **Table 1**  Candidate driver genes correlated with copy number variantsMYBSGKNRASGRB7FAM60AZNF336MSX1NR2F1CYB5D2NTHL1
Genes (10): CYB5D2 GRB7 GZF1 MSX1 MYB NR2F1 NRAS NTHL1 SGK1 SINHCAF
